Paper: PMC2866189
Source: Rummagene, which extracts columns of genes from supplementary tables. Genes are given as human symbols even where the study used another organism, and not in the table's order.

Column: v1.xml-Table_1-GENE_MUTATION
Genes (24): ADAR, BCL2A1, DARS2, DKC1, EIF2AK3, EIF2B1, FMR1, LARS2, PABPN1, PRPF3, PRPF31, PRPF8, PUS1, RBM5, SBDS, SMN2, SPG7, SRSF1, TARDBP, TCOF1, TERT, TSFM, UPF3B, YARS1
